Source: Rummagene, which extracts columns of genes from supplementary tables. Genes are given as human symbols even where the study used another organism, and not in the table's order.

Genes (331): MAP2K2, PPP1CB, BMP15, LHCGR, TGFBR2, HOXD4, RBM25, GET1, APOLD1, RPA1, GORASP2, HEATR3, ACSL3, SNTA1, RBM46, RBBP8, AMHR2, ZNF518A, MEIOB, HELB, FGFRL1, FANCL, PRKDC, ERBB2, BRD3, FIGNL1, ANAPC4, DIAPH2, ERLIN1, SLMAP, CARF, WWTR1, PFKM, PMF1, DNAJC7, SIRT1, OR5V1, BABAM2, FOXL2, R3HDM2, FAAP24, LHX8, HLA-B, SOHLH2, KNL1, INHBB, UBE2L3, EXO1, NSUN4, NOBOX, RAD51, SALL4, EAPP, TBC1D1, ZNF91, PRIM1, IKZF2, PPP2R3A, ZXDC, NIPSNAP2, OOEP, BCL2, MCM10, KPNA3, PSMC3IP, STAG3, TDRD3, ATG9A, TSC22D2, MICA, HFM1, NOTCH2, PARL, NDUFV3, USP7, BIRC6, SPIDR, BCL2L11, TMEM86B, BTBD1, BBS9, FSHR, CHEK2, MRPS31, HARS2, POF1B, INO80, FANCB, ADNP, ANKRD30A, RPAIN, ACSBG1, CLPP, BLNK, ESRP1, DNAJC11, SLC9A8, H2BC11, CPEB1, NLRP4, TP63, YDJC, MSH4, GEMIN5, TLK1, ZRANB1, PRRC2A, UIMC1, IPO8, INHBC, CHD7, KHDRBS1, RNF220, SYCP2L, RBM26, EIF4EBP1, TMEM120B, DEPTOR, TIPARP, GAB2, GJA1, RREB1, USP3, SPRTN, PMM2, RIBC2, CCT6A, L3MBTL3, UFD1, RTEL1, ATM, RIF1, SF1, RAD54L, BLK, SPATA2, PPM1F, UBXN2A, PNKP, POLR3H, ERCC6, GCKR, CBFA2T3, ETS1, MND1, NMRK2, MBTPS2, NANOS3, AARS2, OPA1, SCCPDH, ZCCHC8, TFAP2C, SERAC1, EBF3, BRCA2, KCNQ1, DNA2, FANCM, ATCAY, ATG7, U2SURP, WWOX, SPRY4, ZFP42, SRPK1, SV2A, RUNX1, WDR62, SRP9, DMRT1, TOP3B, ZNF275, LRRC32, FBXL17, DPPA3, TP53BP1, PEX5, TOP3A, DDX5, CDK2AP1, DDIT4L, DIDO1, SCAP, ZNF728, EIF4ENIF1, YY2, NR5A1, TRA2A, ESR1, EIF4E, ALOX12B, LARS2, PPP5C, BAG5, FANCA, ING4, FSHB, PRR3, CIT, BNC1, TMEM169, MCM9, PTGDR, HCAR2, CPEB4, TWNK, ZFPM1, YBX2, CPNE1, LRPPRC, SBNO1, MLN, PPIH, SLC66A2, AIRE, AR, DCAF4L1, SLC25A12, IL11, PPM1B, FTO, PTPRJ, USP34, GPCPD1, PGRMC1, SPTSSA, ITIH3, GMPR, CHAMP1, ARHGEF18, ZNF638, MON1A, ETAA1, CALCR, ZCCHC2, ABHD12, ZNF704, DACH2, CNNM2, NLRP11, SYCE1, GNAS, KDELR3, ELAVL2, ARID3B, TRIM37, CDKN1B, DENND1A, WT1, ESYT2, KLF10, BOD1L1, LBR, SLCO4A1, WDR12, PIWIL1, TNRC18, CDIP1, ADSS2, ARID3A, NAMPT, FMR1, MCM8, MSI2, PELO, APTX, GTF2A1L, IGF1, SGO2, DEFB125, SOD2, FANCI, HSD17B4, TNPO3, MSH6, SH3PXD2B, INHA, TASOR2, SACK1F, PNP, HLA-DQA1, RHBDL2, UQCRC1, GDF9, MSH5, TRIM33, AFF3, ENTPD1, TENT4A, ZAR1, NADK2, TGFBR3, PPARG, STON1, ACACA, RAD18, ACSL1, IGSF10, LYG1, IGFBP1, YBX3, NUP107, AMH, ZNF208, BMP4, DMC1, BMPR1B, SOHLH1, RASAL2, POLR2C, USPL1, HLA-E, GK, GSTM4, BRCA1, POLG, GSPT1, CCNT2, EFHC2, WNK1, UPRT, FIGLA, IPO7, FOXO1, DNER, REV3L, NUP62, HELQ, MRPS22, RNF44
Column: jbra-28-04-0567.nxml-Supplementary_Table_1-1_List_of_POI_related_genes

Genes (801): RBL2, MMS22L, PKP4, LRRC4, BAG6, WDR3, GFAP, ECM1, NBEAL1, FXR1, CFAP43, EYA2, SHISA6, CIMIP7, ADGRB3, TNC, IMMP2L, GRIA1, A1BG, CNTN5, RFX5, OPRL1, NDUFS3, UBE3B, OR2J2, SYCE2, SALL1, ACBD3, C3orf70, SOX5, DPH7, ZFHX4, RBM14, BCL7B, ATP5MC1, TOMM22, AKT3, PLAGL2, FUBP1, RPL4, ELAVL2, MYBPC3, CSKMT, PCGF6, CYB5D2, STK24, MMAB, LINGO2, FAM120A, DNAH1, HACE1, PHF7, MYT1L, LEMD2, TMEM106B, TLCD3B, NEK6, CSMD1, GTF2B, BSN, HIVEP3, KCNG3, SRRM2, LDHD, PAX5, RAPSN, ADGRB2, VPS35L, TENM2, LYRM2, SERPINC1, THRB, MEI1, KDM4B, NFE2, TCF12, GPR21, GLIS3, MAP2K5, FANCI, UQCC2, ARHGAP21, WEE1, ADCY2, RREB1, FAM180B, FYN, DDX18, CDK2AP1, CARF, SNRPC, RIIAD1, CTSW, PATJ, MMRN1, TARS2, ZBTB46, KCNIP4, MCCD1, IPO11, FGF14, CHADL, TCF4, TUBA1B, WDR82, PDK3, INA, SLC35B4, VWC2L, MLN, SMAD5, GLO1, QSOX2, TTC36, PGAP6, MTCH2, DENND1A, AGBL2, PRSS33, GRM5, GASK1A, SLCO3A1, COX7A1, CALHM2, PITPNM2, LHFPL6, VWC2, MACROD2, TOB2, ZNF580, UBA7, PDE4B, HBP1, TBX6, TCTA, EPHB1, BAK1, PTPRD, NOS1, TRPC7, TWF2, ZWILCH, ZNF420, RGS14, ZBTB6, TTLL6, CD22, NCR3LG1, DOC2A, TRIM28, HNRNPUL2, RAC3, ACBD4, FBXO31, INSYN1, LDB2, ARSG, APOC1, ASPSCR1, LUZP2, TM9SF4, STAU1, GPR22, RTBDN, PURG, NCAPG, TCF7L2, TMEM219, IFT54, ABCB9, SEMA3F, ABCC8, PTK2, SLC25A12, RET, RGS17, PCLO, JAM3, MAP3K9, OXER1, SPI1, SLC7A5, RBM39, FRS3, PHF14, ARB2A, C1GALT1, PRDX2, MOB4, ARHGEF6, DMXL2, GCDH, SPDYC, RILPL2, COPS7A, DEFB115, ATXN7L3B, KCTD13, SLC38A3, ASXL1, RASGRF2, MED19, TAL1, ARFGEF2, BCL11A, RBM4, CCDC92, SLC38A7, TMEM64, TGS1, PSMD14, TOX3, PELI3, LMBR1L, NREP, ZNF566, SNF8, PLCL1, ASXL3, ADARB1, LRRC27, BLTP3A, PTN, PIK3C2A, SDK1, MST1R, NUP160, NTM, CTNNA3, RABGAP1, ADO, PDCL2, BSCL2, ZNF567, MYO18A, CDH13, SELENOH, SEMA3G, PML, ERI3, MRPL9, DCUN1D3, AQP10, PAIP1, B3GAT1, AGAP1, INVS, POLR3H, ZNF850, TOMM5, GALNT2, RIMS1, NPAS4, KNDC1, TET1, C1QTNF4, ATP5MC3, SNU13, RANBP17, IHO1, NTAN1, ACACB, HOXB3, ATP2B2, ARAP1, LCORL, SKAP1, HCK, PACS1, ACSM3, ITPR3, PAQR3, CNTNAP5, GPRC5B, HIKESHI, NAV1, IQCK, MAN1A2, RTN1, TBL2, PLCH1, PDZK1IP1, TDRKH, RBM14-RBM4, HTR1F, SLC22A23, ALKBH8, BLTP1, EED, MYO1H, POLG, DPP3, CCDC93, SPAG5, RNASEH2A, MED20, SLC39A13, CLDN10, VEGFA, ZDHHC5, NDRG4, ZNRF1, EEF1AKMT1, RORA, NT5C2, GNL1, MST1, SORBS2, LRRC45, CLU, SYCE1L, TMEM267, KSR2, VRK1, MEX3C, MLF2, BPTF, NRG3, ZIC4, QPRT, MYH15, UGP2, STOX1, MRPS27, TUBA1A, ZNF544, MAP2K1, CCDC175, NPAS3, RFTN2, NFE2L1, PAX6, CLOCK, ZNF784, FOXP2, NOL4L, AGPS, ILRUN, NELFB, CD101, MAPKAPK3, ARL6IP4, NADK, PEBP4, OR5AU1, MAEL, ANKFY1, FCN1, FBXO21, CCS, BRAP, SLC39A8, KLHDC8B, SLX1B, SBNO1, SFMBT2, KIF2A, CSNK1A1, IP6K3, ARHGEF40, OTUD6B, CCDC71, FIBCD1, IQCH, PPA2, PDXDC1, PLCD3, ASTN2, NCCRP1, RASA4, DIMT1, HS6ST3, NTNG2, MFSD1, CNNM2, ROBO2, DCC, MVK, RRN3, ATAD5, DDI2, NLRP9, DDX39B, CPNE7, MBNL1, TSR1, TYW5, SLC4A10, LCTL, EIF4E, NF1, TRDN, UIMC1, SNX29, ARRDC1, LSR, RBM4B, CAMKV, USP20, RHOA, OLFM4, KLF7, TANC2, AS3MT, P2RX3, CD40, ZFP82, TEFM, ZPBP, PDCD11, HRNR, CCDC134, P2RY12, ARNT, RAPGEF2, ARIH2, KCTD10, VGLL4, DUSP6, ZNF521, TYR, FOXE3, CTSC, GNAT1, MAPK3, MAU2, HSPE1-MOB4, USP49, UQCRB, NAA25, KCTD16, RC3H2, TET2, ICA1L, CCDC178, ANK1, CBX1, HLA-G, SAMD5, COPZ1, LGALS3, FOXP1, CTDSP2, CTSF, ADCY9, GFUS, GABBR1, MPHOSPH9, OGFOD2, TMX2, SKIL, UBE2Z, B3GALT1, C2orf69, IL23R, BAZ2B, ARHGDIA, PHLPP1, COG5, TPH1, TIPIN, TMED9, ORC4, ZNF584, STAB1, CSDC2, RNF130, ILDR2, ATG7, HAAO, KIF3B, SEC11C, ZNF143, MAPK9, PCSK2, TOP3B, GXYLT1, RPP21, TOP3A, ACTN2, ERAL1, CHCHD3, RNF123, CALR, BAG5, FURIN, DHRS13, SLC23A3, C3orf62, TANK, FAM135A, WDR90, MED12L, GATAD2A, ZG16B, EPHA7, EXD3, FBXL16, PACRG, SERGEF, TERF1, CCAR1, BORCS8, PHF2, UBE2W, HAPSTR1, HOXB6, GOT2, H2BC5, VAMP3, PLEKHA7, PCDH9, INO80E, LARGE2, C1QTNF7, B3GLCT, IFT57, EIF4E3, MON1A, IP6K1, BOLL, NR1H3, ZBTB37, CMPK1, BCAP29, UHRF1, PIGQ, TUBA1C, NCAM1, NEGR1, ASCL1, HOOK2, FARSA, MED27, RGS16, SEC13, U2AF2, PRMT6, EGR2, TRAIP, PCDH1, WDR12, ZNF607, GNAO1, PRDM8, NMT1, COL16A1, METTL16, AVL9, XPNPEP1, GLE1, RORB, LYRM1, TM6SF2, EYS, RTN4, FNBP4, KMT5A, ASB1, CRYZ, BTBD7, RHOD, NFASC, GPR139, HEXIM2, FAXDC2, SERPING1, GPA33, DNASE2, EP300, SPTBN2, CNTNAP4, MYO16, BYSL, CCDC57, PRRG2, SSTR1, TEF, RBM6, DIS3L, MARCO, DNAH11, SYT14, CALHM1, LEMD3, POC1B, SNCA, ZMYND19, DEFB124, P2RY14, CACNA2D2, BRINP3, MAG, SKOR1, ERI2, FBXL13, DUSP29, CAVIN3, GIP, CYB561, ZNF664, CCDC62, WDR24, CTNNA1, RAB1B, ACTN3, RBFOX1, CCDC148, IGF1R, MCRIP2, BTBD9, LAMB2, CSMD3, ELOB, TRIM27, MTRFR, ARHGEF7, TMEM161B, NRBF2, ACTR1B, MLLT10, APOE, KIF5A, DNAJC24, NUCB2, STRBP, ZNF529, PSMC5, GREB1L, OXR1, HECTD4, RANGAP1, RASGEF1C, ALDOA, DNAJC1, SORCS3, RHOT2, CTNND1, TRAF4, DAG1, PSMC3, PAK4, ADAMTS18, PLEKHM2, LRPPRC, DUSP15, ASPHD1, COPZ2, MDGA1, HEXIM1, PHACTR1, MTA3, XPO4, SEMA6D, ZBTB26, ASCC3, MACIR, PHF5A, DOCK3, JMY, VDAC2, EPB41L4A, TEX47, CDH8, SH3TC2, POPDC3, CEMIP, SNAPC5, ONECUT1, CDHR4, TSPAN5, ARL3, ATP1B1, HMGA2, PRKAR2B, CCDC78, THUMPD1, ATP5MK, DIAPH3, TAOK2, GIN1, GABRB2, XRN2, CSGALNACT2, POU6F2, CALB2, TEX10, MON1B, POLR2J2, CLP1, NPY, QRICH1, HOXB2, SQSTM1, RASGEF1A, ZBTB20, SPATA19, RIMS2, BBS1, TRMT61A, TEX29, C15orf40, FES, EFNA5, MAP1B, DAAM1, STOML1, SNW1, KNOP1, FFAR1, PICALM, YPEL1, HSPA12A, AFG2B, EFCAB13, KCNG2, BTRC, FGGY, DNM1, UGGT2, RHBDL1, DYNC1I2, RIMS3, STUB1, KCNMB2, NCKIPSD, SGSM2, CBX6, PER3, PCDH12, R3HDM2, FNIP2, RPRD2, KLC1, SNX11, HOMER2, MEIS1, KMT2A, ZDHHC24, POLR1E, ADCK1, RBM5, UNC5D, SDK2, ATP2C1, MSRA, CAMKMT, RPS13, ZNF280D, ZC3H7B, LMOD1, NRG1, IPO7, ANTKMT, LRWD1, KLC2, HLA-B, SMARCC1, CCAR2, PPP4C, DCAKD, ZNF260, CPED1, UNC79, PRICKLE4, UBR5, DCAF16, RASGRP1, CCKBR, BEND7, ARHGAP15, MICB, STX17, TTLL11, SLC68A1, PMM1, LRMDA, CD3D, LIN28B, RNF19B, PRR16, PDE2A, HOXB4, INHBC, NICN1, POLL, FAM222B, ELMOD1, CCDC77, PAM, ZNF865, DAB1, USP4, ZMYND8, USF2, SP4, PRKN, KDM5A, IGF2BP1, CGGBP1, FANCE
Column: jbra-28-04-0567.nxml-Supplementary_Table_1-2_List_of_insomniarelated_genes

Genes (27): TOP3B, ELAVL2, MLN, DENND1A, IPO7, FANCI, POLG, ATG7, R3HDM2, SBNO1, CNNM2, UIMC1, RREB1, TOP3A, CDK2AP1, POLR3H, BAG5, CARF, LRPPRC, INHBC, MON1A, LYG1, WDR12, PPM1F, HLA-B, SLC25A12, EIF4E
Column: jbra-28-04-0567.nxml-Supplementary_Table_1-POI_and_insomnia_intersect_genes

Genes (690): FAM20B, PIP5K1C, CSF2RA, BCL11A, RASL11B, CAMK2N1, TIMCC, F3, RPS14, LDHA, CNPY3, CDK5R1, SFXN3, TMEM91, IGFBP5, TRIL, CPLX2, CCNYL1, HSP90B1, FKBP8, EFHD1, ABCA5, VAT1L, GAD1, ADD3, SIL1, CD24, EPN1, PRDX6, BMP1, AVPR1A, TSN, NDRG1, AZIN1, GABRG1, DZIP1L, KHDRBS3, ZMIZ1, TMEM128, MAPK1, TESC, RPRM, SERBP1, BLMH, SH3KBP1, LRATD1, ARHGAP6, JUNB, BOLA2, MTX3, SLC20A2, NUDT16, RPE, GAS7, SLC24A4, KLF9, KCNA2, ASB8, PBX1, SLC2A10, HS6ST2, LRP8, BLOC1S5, TCEAL9, ZFAND6, SLC2A13, ATP5MC2, TUBB2A, BICRA, ADGRG1, CEP83, CCT2, LY6H, KLF7, AVP, G6PC3, KIF5B, NAP1L5, HIPK1, FABP7, POLA1, ZBTB20, ADGRL3, CPT1C, PDE4D, GABRG3, SQLE, HSPA8, HSPA4L, TSPAN9, GALT, RAB34, ZW10, ANKS1B, C1GALT1C1, REXO2, TPRKB, FHOD3, CSPG5, SF3B6, NISCH, AR, ATP2A2, PLCD4, DENND10, TFB2M, JTB, ADCY2, MPP1, ABI3BP, WSB1, AVPI1, GAP43, SLC7A6, EMG1, PTPRD, NDEL1, MCL1, STT3B, SMARCD2, RMDN2, DDHD2, GLUL, DLK1, MAML1, KMT2B, RUNDC3A, CMTR2, UBL3, CXXC5, NR1D2, EPHA4, PNMA3, MEF2C, RPH3A, GRINA, USP53, GABRA2, SDF4, HSP90AB1, COX4I2, POLE4, ALDH7A1, CADM1, DMAC2, ATP2C1, TOM1L2, MAT2A, GUCY1A1, NGB, CEBPG, PTER, SCG2, UBXN7, PROKR2, THSD7A, DPYSL3, PFKFB4, CTHRC1, PTPRR, STRBP, LASP1, H4C11, SLC12A2, NSG2, TLE6, GNAS, NRXN3, OSBPL1A, UCHL3, SLITRK2, SENP5, HAUS3, GRP, CADPS2, ZIC1, SPOCK2, PRKCA, FZR1, FOXO1, CP, PAM, DAZAP2, DCLK2, DNAJC21, CIAO2A, RECQL, SELENOW, C1QL3, REEP4, STK32A, NT5M, MOB4, TSC22D3, SYNPR, ERCC2, CUEDC1, FAM222A, SLCO4A1, PAK1, CHGA, LGR6, AIFM3, LYSMD2, WWC1, DBP, CAMK2D, ID4, SYT10, SPOCK3, WIPI1, TRIM2, MAGI1, MATK, RFXAP, GPX3, ABCD3, TOB2, HERPUD1, LHFPL2, SORBS1, MCMBP, CCDC25, FOXO3, VPS37B, RIDA, BGN, TOX, MEAF6, MYO10, MOB3C, CBLN2, HACD4, CD63, TDRP, HSPA2, GADD45G, SOX4, DHCR7, TMEM82, CTSA, ADK, PSPH, DPM2, VIPR2, PYGO2, NOTUM, PAFAH1B1, RMND5B, CPEB2, PEG10, CAPN2, NUDT8, TPPP3, LRRC58, MMP14, PIK3C2B, CHST1, RHBDD1, CSMD1, RANBP9, RXRG, MAPT, SFRP2, NPAS4, ITPKC, TGIF2, PRDM9, TENM4, ZEB1, ZIC4, IDS, EIF5, SLC39A6, TGFBRAP1, NSMF, APBB2, CELSR2, GABRB1, NRARP, RPL36A, TPR, ARF5, SREBF2, NUDT19, PPP1R15B, NEGR1, MPZL1, CCDC66, CDH13, MSMO1, RABEPK, CALM3, SDHAF2, PCSK1N, GRIK1, RUVBL2, CYGB, RAVER2, LENG8, TMPO, TACO1, CMTM3, RNF11, CACNA1H, PARP3, ZFHX4, VSNL1, SLC6A11, TRAF5, ST6GALNAC4, DHDH, CDYL, CCDC136, GPD2, FGFR3, BORCS5, TBCK, TCAF1, CALR, PPP3CA, PMM1, GRIK4, DGKG, SCN2B, BDNF, NEDD1, TPBG, PER1, DDC, CRELD2, LYSET, BACH1, VIP, IMMT, JAM2, PER2, PIGT, KLHL21, PDCD4, CREB1, TUBA1A, FJX1, CCT6A, PUF60, TMCC1, USP9X, UBAP1, NFKBIA, RORA, SLC24A2, SEPTIN7, NTSR2, MTPN, TRIM9, RFXANK, FLRT3, ANP32A, TEF, TMEM44, IRS4, NIN, SYT17, ARMCX2, KCNJ3, COL25A1, QSER1, CPEB1, SYN2, CCDC18, RBM4, ADCY3, PIAS3, HSPH1, PRKCE, METRN, NDUFV3, HSPA5, GCDH, RB1CC1, SLC37A3, ARL1, NTHL1, HBEGF, PPOX, RAP1GAP, TFCP2, ID1, MFSD2A, ZNFX1, MGAT4C, FZD7, EDIL3, CALB2, RASA2, TRIM32, SRGAP2, SLC6A9, PRNP, RORB, RASA4, MLEC, KDSR, PKP4, RASD1, TNK2, EPB41L5, RAB3B, COPS7A, PAQR8, GGT7, PPM1L, PIGA, PCLO, MRPL23, CHODL, KY, CHCHD1, SCN9A, DNAJC3, CDK9, HTATSF1, SF1, ACP6, PGM2, CABLES1, JMY, PGAM5, FBXO17, ZCCHC17, TMEM94, WNT7B, SIX6, SMC1A, PSMD7, N4BP3, MRPL41, TMEM100, TNKS2, RASGRF1, STRADA, AGRN, ZKSCAN3, ADGRB2, PPFIBP1, SDF2L1, RPS6KC1, CIRBP, GSTA4, DIAPH3, ADAMTS20, PLCE1, RDH5, CCK, IFT74, ZNF318, BTBD17, TSHZ2, SLC35F6, LIN7A, ATOH8, DBI, TCF7L2, MAX, NMS, RNF115, PPARD, SKIL, EP400, KARS1, ALCAM, CST3, PARM1, SLC24A3, NBN, DUSP16, DDX3Y, HMGCS1, PDE4DIP, PCP4, CIART, FBXL3, TIPE1, HNRNPL, TMEM240, RBFOX3, SSBP4, AP1M1, PPCS, PRPF40B, TACC2, ANGPTL4, SREBF1, POU2F2, OLFM1, MSI1, AHI1, HMGB3, SLIT2, CHKB, MRPL21, CORO1C, SLC7A10, NAA40, SHISA4, USP2, CNTRL, ZRANB2, MFAP2, ZSCAN20, MOSMO, GPC1, PPFIA2, MID1IP1, VWC2, PLD1, KLF6, SNX3, TIMP2, PIP4K2A, CTPS1, RNF141, OCIAD2, ACTN1, EPHB1, GSR, LAP3, SLC3A2, AKAP8, COLGALT1, PSMD3, FXYD7, PKIB, KCND2, NPRL3, TERF2IP, FAM162A, PPP3R1, KIRREL3, LIMCH1, PPP1R17, CELF4, PAQR6, GDA, PAFAH2, GDPD2, TLE4, ADORA1, ERCC1, NTM, TSPAN4, CASKIN1, STAU1, NR1D1, SLC13A3, NKX6-2, TXNDC15, ALKBH2, CAMK1D, KHDRBS2, LEPROTL1, RPL18, NRSN1, INPP5B, NOS1AP, CLDN10, PCDH9, LBH, APIP, CD276, XRCC5, CUX1, ATOSA, KLHL13, BLCAP, GRIA1, RARRES2, NRP1, PRR5L, AMHR2, PCDH19, TRMT61A, PABIR2, RBM27, ITIH3, SLC38A1, LFNG, CUL9, PCNX3, ARL6IP1, MPC2, PAPSS1, APLP1, SESN1, SLC12A5, CPSF3, TUBGCP2, TMEM278, JAM3, FAM107A, SLC25A23, FUT9, AMBRA1, DCLRE1C, LCORL, STXBP5, TSPYL1, KCND3, VGF, STARD9, PDE2A, PXDN, RIF1, CX3CL1, LIN7C, SELENOF, TPD52L1, SH3GL2, TENM2, SRC, QSOX1, PLEKHD1, MRS2, PCCB, SEMA4A, SLC27A1, MRAP2, ORMDL3, CDC42SE1, PLCB1, FGFR2, MRPS22, ROCK2, PPP1R1A, FOSB, IGF2R, FZD5, ZZZ3, RNASEH2B, ADGRB1, BRMS1, TELO2, ACSS1, BAZ2A, SNCAIP, PGS1, SDC4, MCPH1, TMEM248, RSAD1, LY6G6D, IQSEC3, GPT2, B3GAT2, KLC4, PTN, ADGB, FOXJ2, FERMT2, RAB3C, MXD4, WNK3, ZHX1, LHX1, SELENOT, SFRP5, RGS16, PANK1, RALGPS2, FHIP2B, ATP1B1, ID3, CDC25A, MIEF2, SIVA1, SUGP1, PDIA3, SYT1, LIAS, ETHE1, FAM120B, TCF25, SASH1, TMEM74B, HNRNPC, HERC4, MICAL1, P4HA1, ZDHHC16, CENPU
Column: jbra-28-04-0567.nxml-Supplementary_Table_1-3_List_of_neural_circadian_markers

Genes (8): PRKACG, PRKACA, CCT6A, REN, GNAS, AR, IGF1R, PRKACB
Column: jbra-28-04-0567.nxml-Supplementary_Table_1-POI_and_neural_circadian_markers_intersect_list

Paper: PMC11622404
